Paper: PMC3410052
Source: Rummagene, which extracts columns of genes from supplementary tables. Genes are given as human symbols even where the study used another organism, and not in the table's order.

Column: v1.xml-Table_2-Genes
Genes (10): TBX3, CCL24, SOCS1, SLC8A3, ABCC1, TOR2A, GDF5, ACVR2A, PTEN, INHA
